Paper: PMC10065001
Gene lists read by software from the paper's tables and supplementary files (Rummagene). Names were converted to human gene symbols, whatever the organism studied; row order is not kept.

Column: peerj-11-15136-s005.xlsx-positive_correlation-STEAP3
Caption: significantly positively associated with epithelial-to-mesenchymal transition (EMT) in GBM, but not all glioma types (**Figs. 5A**)  The top 50 genes positively and negatively correlated with STEAP3 in LinkedOmics  Click here for additional data file
Genes (47): ADPRH, ALOX5AP, ANG, ANXA1, ANXA2, ANXA5, APOBEC3C, APOBEC3G, B3GNT5, C1R, C1RL, CAPG, CASP4, CASP6, CASP8, CD58, CHI3L1, CHI3L2, CLEC5A, CLIC1, DPYD, EMP3, FSTL1, HOXA1, MCUB, MSN, PDCD1LG2, PDPN, PLBD1, PLP2, PLSCR1, PYGL, RAB32, RAB42, RNF135, S100A11, S100A4, SERPINA1, SERPINA3, SERPING1, SP100, SQOR, TMEM154, TNFRSF12A, TNFRSF1A, TRIP6, TUBA1C

Column: peerj-11-15136-s005.xlsx-negative_correlation-DNM3
Genes (47): ANKRD16, ANKRD26, ASB13, BCL7A, CCSER2, CDHR1, CLASP2, CPEB3, CRTAC1, CRY2, CSMD3, CTIF, DOK6, DSCAML1, DUSP26, EPOP, FCHSD2, FLRT1, FRA10AC1, GRIA2, HDAC4, JPH3, JPH4, KCNIP3, KIF3A, LRIT2, MAPT, MICU1, NLGN2, NOG, PHYHIPL, PIP4K2B, PRKCE, RALGAPA1, RAP2A, RBSN, RICTOR, RUFY3, SHISA7, SNAP91, SOX8, SPTBN2, TNK2, TTC3, ZDHHC22, ZNF248, ZNF25
